Paper: PMC8066094
Gene lists read by software from the paper's tables and supplementary files (Rummagene). Names were converted to human gene symbols, whatever the organism studied; row order is not kept.

Column: antioxidants-10-00552.nxml--Gene_fALS
Caption: nuclear ribonucleoprotein A2/B1 (HNRNPA2B1), matrin 3 (MATR3), T-cell-restricted intracellular antigen-1 (TIA1) and senataxin (SETX) (**Table 1**)  Genes encoding RBPs involved in ALSTARDBPFUSTAF15EWSR1SETXTIA1HNRNPA1HNRNPA2/B1MATR3
Genes (8): MATR3 TARDBP TIA1 SETX TAF15 HNRNPA1 EWSR1 FUS
